Paper: PMC5012074
Source: Rummagene, which extracts columns of genes from supplementary tables. Genes are given as human symbols even where the study used another organism, and not in the table's order.

Column: 41038_2014_Article_20030114.nxml--Different_stages
Caption: multistep adhesion cascade in which various cytomembrane molecules are sophisticated interactived (reviewed in Table **1**)  Adhesion molecules involved in different stages of the classical neutrophil migration cascades in postcapillary venulesTethering and rollingSlow rollingArrest and adhesionVCAM1CrawlingTransmigration and diapedesisCD99PECAM1JAMAJAMBJAMCCD99L2VE-cadherin (negatively regulates recruitment), ESAM
Genes (7): VCAM1 JAM2 CD99L2 JAM3 PECAM1 F11R CD99
